Source: Rummagene, which extracts columns of genes from supplementary tables. Genes are given as human symbols even where the study used another organism, and not in the table's order.

Genes (1702): A1BG, A4GALT, A4GNT, AASDHPPT, ABHD10, ABLIM3, ABO, ACAA1, ACADM, ACADSB, ACADVL, ACAN, ACAP2, ACAT1, ACAT2, ACBD6, ACBD7, ACE, ACOT13, ACP1, ACP5, ACP6, ACSF2, ACVRL1, ACY1, ACYP2, ADAM22, ADAM23, ADAM9, ADAMTS13, ADAMTS5, ADAMTSL1, ADAMTSL2, ADGRE2, ADGRF5, ADH1A, ADH1B, ADH1C, ADH4, ADH5, ADH6, ADH7, ADI1, ADIPOQ, ADK, ADM2, AFM, AGER, AGFG1, AGRN, AGRP, AGT, AHSG, AIF1L, AK1, AKR1A1, AKR1B1, AKR1C3, AKR1C4, AKR1D1, AKR7A2, AKR7A3, ALAD, ALB, ALCAM, ALDH1A1, ALDH2, ALDH3A1, ALDH3B1, ALDH6A1, ALDOB, ALDOC, ALKBH3, ALOX15B, AMBP, AMIGO2, AMY1A, AMY2A, AMY2B, ANG, ANGPT1, ANGPT2, ANGPTL1, ANGPTL3, ANGPTL4, ANKRD27, ANTXR1, ANTXR2, ANXA1, ANXA11, ANXA2, ANXA4, ANXA5, ANXA7, AOC1, AOC2, AP1G2, AP2A2, AP4M1, APCS, APLP2, APMAP, APOA1, APOA4, APOA5, APOB, APOBEC3G, APOC1, APOC3, APOE, APOF, APOH, APOL1, APOL3, APP, APRT, ARB2A, ARF4, ARFIP1, ARG1, ARHGAP25, ARHGEF25, ARL3, ARL4D, ARPC1B, ARRB1, ARSA, ARSB, ARSK, ART3, ART4, AS3MT, ASAH2, ASF1A, ASGR1, ASIP, ASL, ASPH, ASPN, ASPRV1, ASRGL1, ATF6, ATF6B, ATOX1, ATP1B2, ATRN, ATXN3, AZGP1, B3GALT6, B3GAT3, B3GNT2, B3GNT8, B4GALT1, B4GALT2, B4GALT6, B4GALT7, BCAM, BCAN, BCAT2, BCHE, BCL10, BDH2, BDNF, BET1L, BID, BIN1, BLVRB, BMP1, BMP7, BMPER, BOC, BOLA1, BOLA3, BPGM, BPHL, BPI, BPIFA2, BPIFB1, BPNT1, BRSK2, BST1, BTC, BTD, BTN3A1, BTN3A3, BTNL8, BTNL9, C1QC, C1QL1, C1QTNF3, C1QTNF5, C1QTNF9, C1R, C1RL, C1S, C1orf198, C3, C4BPA, C5, C6, C7, C8G, C9, CA1, CA10, CA11, CA12, CA13, CA3, CA6, CA8, CACNA2D3, CACYBP, CADM1, CALB2, CALCB, CALCOCO2, CAMK2D, CAMP, CAPG, CAPN2, CASP3, CASS4, CAT, CBL, CBLN1, CBLN4, CBR1, CBR3, CCDC126, CCDC134, CCDC50, CCDC80, CCL11, CCL14, CCL15, CCL16, CCL17, CCL18, CCL19, CCL21, CCL22, CCL23, CCL25, CCL27, CCL28, CCL3, CCL5, CCL7, CCL8, CCM2, CCNH, CCS, CCT5, CD109, CD14, CD160, CD177, CD200, CD200R1, CD209, CD244, CD248, CD274, CD300A, CD300C, CD33, CD36, CD4, CD46, CD48, CD55, CD58, CD59, CD5L, CD68, CD7, CD72, CD86, CD8A, CD93, CDCP1, CDH17, CDH5, CDHR5, CDKN1B, CDKN2D, CDNF, CDON, CEACAM8, CEL, CELA2A, CES1, CETN3, CFD, CFH, CFHR1, CFHR2, CFHR3, CFHR4, CFHR5, CFI, CFL2, CHAD, CHGA, CHGB, CHI3L1, CHI3L2, CHIT1, CHKB, CHL1, CHMP2B, CHRD, CHRDL2, CHST11, CHST12, CHST15, CHST4, CHST9, CILP2, CINP, CKMT1A, CKMT2, CLEC11A, CLEC12A, CLEC1B, CLEC3B, CLEC4C, CLEC4G, CLIC4, CLIC5, CLINT1, CLMP, CLN5, CLPS, CLSTN1, CLSTN2, CMBL, CMPK1, CNDP1, CNN1, CNP, CNPY3, CNRIP1, CNTFR, CNTN1, CNTN2, CNTN4, CNTN5, CNTNAP2, COCH, COL10A1, COL11A2, COL15A1, COL18A1, COL1A1, COL28A1, COL2A1, COL3A1, COL6A1, COL6A2, COL6A3, COL9A1, COLEC10, COLEC11, COLEC12, COLGALT1, COMP, COMT, CP, CPA4, CPB1, CPB2, CPLX1, CPLX2, CPM, CPN2, CPNE1, CPOX, CPQ, CPXM1, CPZ, CR1, CR2, CRABP2, CRADD, CRAT, CREB3L4, CREG1, CRELD1, CRH, CRHBP, CRIPTO, CRISP2, CRISPLD2, CRKL, CRLF1, CRNN, CROT, CRP, CRTAC1, CRTAM, CRYBB1, CRYGD, CRYZ, CSF1R, CSF2RB, CSGALNACT2, CSK, CSRP1, CST1, CST2, CST3, CST4, CST5, CST6, CST7, CTRB1, CTRB2, CTSA, CTSB, CTSD, CTSE, CTSF, CTSH, CTSO, CTSS, CTSV, CTSZ, CX3CL1, CXCL1, CXCL10, CXCL11, CXCL12, CXCL16, CXCL5, CXCL6, CXCL8, CXCL9, CYB5A, CYB5D2, CYB5R2, CYTL1, DAPK2, DAPP1, DARS2, DBI, DBNL, DCLK1, DCTD, DCTPP1, DCXR, DDOST, DDT, DDX19A, DDX19B, DECR1, DECR2, DEF6, DEFA5, DEFB1, DEFB104A, DEFB4A, DHX58, DKK1, DKK3, DKKL1, DLD, DLK1, DLK2, DLL1, DLL4, DMKN, DNAJA4, DNAJB1, DNAJB11, DNAJB12, DNAJB14, DNAJB4, DNAJB6, DNAJB9, DNAJC10, DNAJC17, DNAJC27, DNAJC30, DNER, DOC2B, DOK2, DPEP1, DPEP2, DPP7, DPT, DPY30, DSC2, DSCAM, DSG2, DTD1, DTD2, DTX3L, DTYMK, DUSP28, DUT, DYNLL2, EBI3, ECH1, ECHS1, ECI2, ECM1, EDAR, EDIL3, EFEMP1, EFNA3, EFNA5, EFNB2, EGF, EGFLAM, EGFR, EGLN1, EHBP1, EIF1AD, EIF2B1, ELANE, ELMO1, EMILIN3, ENDOU, ENG, ENGASE, ENO2, ENO3, ENPEP, ENPP2, ENPP5, ENPP6, ENPP7, ENTPD1, ENTPD5, ENTPD6, EPB41, EPHA1, EPHA10, EPHA2, EPHA4, EPHA5, EPHB1, EPHB2, EPHB4, EPHB6, EPO, ERAP1, ERAP2, ERBB3, ERLEC1, ESAM, ESD, ESM1, ETFA, EVA1C, EVL, F10, F11, F13B, F2, F5, F7, FABP1, FABP2, FABP4, FAH, FAHD1, FAIM, FAM151A, FAM171A1, FAM171B, FAM177A1, FAM20A, FAM20B, FAM3B, FAM3D, FAP, FAS, FASN, FBLN1, FBLN5, FBP1, FBP2, FCER2, FCGR2A, FCGR2B, FCGR3A, FCGR3B, FCN1, FCN2, FCN3, FCRL1, FCRL3, FCRL4, FCRL6, FCRLB, FER, FETUB, FGF2, FGF23, FGFBP1, FGFBP3, FGFR1, FGFR3, FGG, FGL1, FGL2, FGR, FH, FHIT, FIS1, FJX1, FKBP1B, FKBP2, FKBP4, FKBP7, FLII, FLRT2, FLRT3, FLT1, FLT4, FMOD, FN1, FOLH1, FOLR2, FOLR3, FOXO3, FRZB, FSTL1, FSTL3, FSTL4, FSTL5, FTCD, FTL, FUT3, FUT5, FUT8, G3BP1, GAA, GABARAPL2, GALNT13, GALNT16, GALP, GAPDH, GAS1, GAS6, GATM, GBP1, GBP2, GC, GCA, GCKR, GCLM, GDF15, GDI2, GFER, GFRA1, GFRA2, GFRAL, GGH, GGPS1, GHR, GIP, GKN2, GLB1, GLCE, GLIPR1, GLIPR2, GLO1, GLRX, GLRX2, GLRX3, GLTPD2, GLUL, GM2A, GMDS, GMFG, GMPR, GMPR2, GNGT2, GNLY, GNMT, GNPDA1, GNPNAT1, GNPTG, GNRH2, GNS, GOLM1, GP1BA, GP5, GP6, GPC1, GPC5, GPC6, GPCPD1, GPD1, GPN1, GPNMB, GPT, GPX1, GPX7, GRAMD1C, GRAP, GRAP2, GREM1, GREM2, GRHPR, GRN, GSN, GSR, GSS, GSTA1, GSTM1, GSTM3, GSTM4, GSTO1, GSTP1, GSTT2B, GSTZ1, GUCA2B, GUK1, GUSB, GXYLT1, GZMA, GZMB, GZMK, GZMM, H6PD, HABP4, HADH, HAGH, HAPLN1, HAPLN4, HAVCR1, HAVCR2, HBEGF, HBQ1, HBZ, HDAC2, HDGF, HDHD2, HDHD3, HEBP1, HEXB, HEXIM1, HEXIM2, HGD, HGF, HGFAC, HHIP, HIBCH, HINT1, HK2, HMBS, HMGCS2, HMOX1, HNRNPAB, HOMER2, HP, HPCAL1, HPGDS, HPSE, HRG, HS3ST3B1, HS6ST1, HS6ST3, HSD17B14, HSF1, HSP90B1, HSPA13, HSPB1, HSPE1, HSPG2, HTATIP2, HTN3, HTRA1, HYAL1, IBSP, ICAM1, ICAM4, ICAM5, ICOSLG, IDH1, IDI1, IDI2, IDO1, IDUA, IFI16, IFIT3, IFNAR1, IFNGR1, IFNL3, IFNLR1, IGDCC4, IGF1R, IGF2R, IGFALS, IGFBP1, IGFBP2, IGFBP3, IGFBP4, IGFBP5, IGFBP6, IGFBP7, IGFLR1, IGLL1, IGLON5, IGSF3, IGSF8, IHH, IL10RB, IL11RA, IL12B, IL12RB1, IL15RA, IL16, IL17B, IL17RA, IL17RD, IL18R1, IL18RAP, IL1R1, IL1R2, IL1RAP, IL1RN, IL20RA, IL22, IL22RA2, IL27RA, IL2RA, IL2RB, IL33R, IL36R, IL5RA, IL6R, IL6ST, IL7R, IL9, IMPA1, INHBA, INHBB, INHBC, INPP5B, INSL5, INSR, IRAK4, IRF2, IRF3, ISG15, ISLR2, ISOC1, ITGA2, ITIH1, ITIH2, ITIH3, ITIH4, ITIH5, ITLN1, ITPA, ITPKA, IVD, JAG1, JUND, KCNAB2, KDR, KIAA1549L, KIR2DL3, KIR2DL4, KIRREL2, KIT, KL, KLB, KLC1, KLK10, KLK11, KLK12, KLK13, KLK14, KLK3, KLK7, KLK8, KLKB1, KLRB1, KNG1, KPNA2, KPNA6, KREMEN1, KRT1, KRT20, KRT5, KYNU, LACRT, LAG3, LAMC2, LANCL1, LAP3, LAYN, LBP, LCN1, LCN2, LCP1, LCT, LDHA, LDHB, LDHC, LDLRAP1, LEAP2, LECT2, LEFTY2, LEPR, LGALS2, LGALS3, LGALS3BP, LGALS4, LGALS9, LGMN, LGR4, LGR5, LHB, LIFR, LILRA2, LILRA4, LILRA5, LILRA6, LILRB1, LILRB2, LILRB3, LILRB5, LIMA1, LINGO1, LIPN, LMAN2, LMAN2L, LOXL3, LPO, LRIG1, LRIG3, LRP10, LRP11, LRP12, LRP4, LRP8, LRPAP1, LRRC15, LRRC32, LRRC4B, LRRC4C, LRRTM2, LRRTM4, LSAMP, LTBP4, LTF, LUM, LY75, LY9, LYPD3, LYPLAL1, LYVE1, LYZ, LZIC, MAGI2, MAN1A2, MAN1C1, MAN2B2, MANBA, MANEA, MANF, MANSC1, MANSC4, MAP1LC3A, MAP2K1, MAP2K3, MAP3K3, MAPK12, MAPK13, MAPK3, MAPK8, MAPK9, MAPKAPK2, MAPRE1, MAPRE2, MARK3, MASP1, MATN2, MATN3, MATN4, MAX, MBL2, MCEE, MCEMP1, MCF2L, MCL1, MDGA1, MDGA2, MDH1, MDK, MET, METAP1, METTL24, MFAP2, MFAP4, MFGE8, MFNG, MGAT1, MGAT2, MGAT4B, MGAT4C, MGP, MIA, MIF, MINPP1, MLN, MMAB, MMP1, MMP10, MMP12, MMP13, MMP16, MMP19, MMP2, MMP7, MMP8, MMP9, MPG, MPO, MPPED2, MPST, MRC1, MRC2, MSMB, MSMP, MSR1, MST1, MTHFD1, MTHFD2, MTHFS, MTHFSD, MTRF1L, MUC16, MUSK, MVD, MX1, MXRA7, MXRA8, MYBPC1, MYO6, MYOC, MYOM2, MYZAP, NAAA, NADK, NAGK, NAGLU, NAGPA, NANS, NAP1L4, NAPG, NBL1, NCAM1, NCAM2, NCAN, NCF1, NCR1, NDE1, NDRG3, NDST1, NEGR1, NEK7, NELL1, NEO1, NETO1, NFASC, NFKB1, NHEJ1, NID1, NID2, NIT2, NLGN1, NLGN2, NMB, NME2, NME4, NMRAL1, NMT1, NMT2, NNMT, NOG, NOTCH1, NOTCH3, NOTUM, NPDC1, NPL, NPNT, NPPA, NPPB, NPTX1, NPTX2, NPTXR, NPW, NQO1, NQO2, NRBP1, NRCAM, NRP1, NRP2, NRXN3, NSF, NSFL1C, NT5C, NT5C2, NT5C3A, NT5DC3, NT5E, NT5M, NTF3, NTM, NTN1, NTN4, NTNG1, NTRK2, NTRK3, NUCB1, NUDCD3, NUDT1, NUDT12, NUDT2, NUDT5, NUDT9, OAF, OBP2B, OGN, OLA1, OLFM1, OLFM2, OLFM3, OLFML3, OLR1, OMD, OMG, OPCML, OSMR, OVCA2, OXT, P4HB, PAICS, PAK4, PAM, PARK7, PARP1, PARVA, PATE4, PAWR, PCBD1, PCBD2, PCDH10, PCDH9, PCNP, PCOLCE, PCOLCE2, PCSK1, PCSK2, PCSK7, PCSK9, PCYOX1, PDCD1LG2, PDCD5, PDCD6, PDCD6IP, PDE4A, PDE5A, PDGFA, PDGFD, PDGFRA, PDGFRB, PDGFRL, PDHX, PDIA5, PDK1, PDLIM1, PDLIM4, PDXK, PEAR1, PEBP1, PECR, PELO, PENK, PET117, PEX14, PF4, PF4V1, PFKM, PGD, PGLS, PGLYRP1, PGLYRP2, PGLYRP3, PGM1, PGM2, PGP, PHPT1, PI3, PIANP, PIGR, PIK3CG, PILRA, PIP, PIP4K2A, PITPNA, PKDCC, PKLR, PKP2, PLA2G12B, PLA2G2A, PLA2G7, PLA2R1, PLAT, PLAU, PLAUR, PLCG1, PLCG2, PLD3, PLEK, PLEKHA1, PLEKHA7, PLG, PLOD2, PLOD3, PLTP, PLXNA1, PLXNA4, PLXNB2, PLXNC1, PLXND1, PMEL, PMM1, PMM2, PMVK, PNKP, PNLIP, PNLIPRP1, PNLIPRP2, PNP, POFUT1, POFUT3, POGLUT1, POLI, POLM, POMC, POMGNT2, POR, POSTN, PPA1, PPA2, PPCS, PPFIA1, PPIC, PPID, PPIE, PPIH, PPIL1, PPP1R14A, PPP1R1A, PPP2R5A, PPT1, PRCP, PRDX1, PRDX6, PREP, PRG3, PRKCA, PRKCB, PRKCSH, PROC, PROK2, PROS1, PRPSAP1, PRPSAP2, PRSS1, PRSS2, PRSS22, PRSS27, PRSS3, PRSS57, PRSS8, PRTN3, PSAP, PSAPL1, PSAT1, PSG3, PSG4, PSG5, PSG7, PSG9, PSMB1, PSMB4, PSMD9, PSME1, PSME2, PTEN, PTGDS, PTGES2, PTGFRN, PTGR1, PTHLH, PTK7, PTN, PTPN7, PTPN9, PTPRJ, PTPRS, PTPRU, PXDN, PYGL, PYY, PZP, QDPR, QPCT, QPCTL, QSOX2, RAB1A, RAB21, RAB22A, RAB31, RAB6B, RAD23B, RALB, RAP1GDS1, RARRES1, RARRES2, RBM17, RBP1, RBP4, RBP5, RBP7, RCAN1, RCN1, RECQL, REG1A, REG1B, REG3A, REG3G, REG4, RELT, REN, RET, RETN, REXO2, RFESD, RFK, RGMA, RGMB, RGS18, RHOC, RIPK2, RMDN1, RNASE1, RNASE2, RNASE3, RNASE4, RNASE6, RNASET2, RNPEP, ROBO1, ROBO2, ROR1, ROR2, RPE, RPIA, RPN1, RPS6KA1, RRAS2, RRM1, RRM2B, RSPO1, RSPO3, RSPO4, RTN4IP1, RTN4R, RTP4, S100A12, S100A14, S100A16, S100A2, S100A3, S100A4, S100A6, S100A7, S100A9, SAA1, SAA2, SAA4, SAR1A, SARS2, SAT2, SBDS, SCARA5, SCARF1, SCARF2, SCG3, SCGB3A1, SCGN, SCIN, SCO2, SCT, SCUBE1, SCUBE3, SDCBP2, SDF2, SDF2L1, SDSL, SECTM1, SELE, SELL, SELP, SELPLG, SEMA3C, SEMA3E, SEMA3G, SEMA4A, SEMA4C, SEMA4D, SEMA5A, SEMA6A, SEMA6B, SEMA7A, SEPSECS, SERPINA1, SERPINA10, SERPINA11, SERPINA12, SERPINA3, SERPINA4, SERPINA5, SERPINA9, SERPINB1, SERPINB13, SERPINB4, SERPINB5, SERPINB8, SERPINC1, SERPIND1, SERPINE1, SERPINE2, SERPINF1, SERPINF2, SERPING1, SERPINH1, SEZ6L, SF3B4, SFRP1, SFRP4, SFTPB, SFTPD, SGK3, SH3BGRL2, SH3BGRL3, SH3BP2, SH3GLB2, SHANK3, SHBG, SHH, SHMT1, SIAE, SIGLEC1, SIGLEC12, SIGLEC14, SIGLEC5, SIGLEC6, SIGLEC7, SIGLEC9, SIRPA, SIRPB1, SIRPG, SIRT3, SLAMF6, SLAMF7, SLIT2, SLITRK1, SLITRK3, SLITRK5, SLITRK6, SLMAP, SLPI, SMAD1, SMAP1, SMOC1, SMOC2, SMPD1, SMPDL3A, SNAP29, SNCA, SNPH, SNUPN, SNX1, SNX8, SOD3, SORCS1, SORD, SPARC, SPARCL1, SPATA20, SPHK1, SPHK2, SPINK1, SPINK2, SPINK4, SPINK5, SPINK6, SPINK7, SPINT1, SPINT2, SPINT3, SPOCK2, SPOCK3, SPON1, SPON2, SPP1, SRA1, SRGN, SRI, SRL, ST13, ST3GAL1, ST3GAL6, ST6GALNAC6, ST8SIA6, STAMBP, STAMBPL1, STARD5, STAT3, STAT6, STC1, STIM1, STX7, STX8, SUB1, SULT1A3, SULT2A1, SUMO3, SVEP1, SWAP70, SYK, SYT11, TAC1, TAGLN, TAGLN2, TALDO1, TAPBP, TAPBPL, TAX1BP3, TBCB, TBCE, TCEA2, TCL1A, TCN1, TCN2, TEC, TEK, TES, TESC, TF, TFF1, TFF2, TFF3, TFPI, TFPI2, TFRC, TG, TGFBI, TGFBR3, TGM2, TGM3, TGM4, THBS1, THBS2, THBS3, THBS4, THG1L, THSD1, THYN1, TIE1, TIGIT, TIMD4, TIMP2, TIMP3, TIMP4, TINAGL1, TIRAP, TLL1, TLR1, TLR2, TLR3, TMEFF1, TMEM106A, TMEM106B, TMEM132A, TMEM132B, TMEM132C, TMEM132D, TMEM190, TMEM9, TMPO, TNC, TNFAIP3, TNFAIP6, TNFAIP8, TNFRSF11B, TNFRSF17, TNFRSF19, TNFRSF1A, TNFRSF1B, TNFRSF21, TNFSF12, TNFSF13B, TNFSF14, TNFSF15, TNFSF8, TNR, TNXB, TP53I3, TPI1, TPM4, TPP1, TPSAB1, TPSB2, TPST1, TPST2, TRDMT1, TREM1, TREM2, TREML1, TREML2, TRIL, TRIM3, TRIO, TSG101, TSSC4, TSTD1, TTL, TWSG1, TXNDC12, TXNDC15, TXNDC5, TXNL4B, TYRO3, UAP1, UBASH3B, UBE2C, UBE2F, UBE2N, UBLCP1, UBXN2B, UCMA, UGDH, UGT1A1, UGT1A6, ULK3, UNC5B, UNC5C, UNC5D, UPP1, UROD, UROS, USP15, USP8, UST, UXS1, VASN, VAT1, VAV1, VEGFA, VEGFC, VIM, VIT, VNN2, VOPP1, VPS26A, VTA1, VTN, VWA1, VWA2, VWC2, VWF, WBP2, WFDC1, WFDC2, WFDC5, WFIKKN1, WFIKKN2, WIF1, WWOX, XCL2, XPNPEP1, XRCC4, XXYLT1, YEATS4, YWHAB, ZFAND1, ZG16B, ZYX
Column: ijmsv23p0133s1.xlsx-Table_S1-Table_S1_Instrumental_variables_of_plasma_proteins_used_in_MR_analysis

Paper: PMC12702048
